Paper: PMC11883886
Source: Rummagene, which extracts columns of genes from supplementary tables. Genes are given as human symbols even where the study used another organism, and not in the table's order.

Column: jitc-13-1-s002.xlsx-Sheet1-Gene
Genes (77): APC ATM BAP1 BARD1 BCL6B BIRC6 BMPR1A BRCA1 BRCA2 BRIP1 CASP1 CASP5 CD27 CDC42 CDC73 CDH1 CDK4 CDKN2A CHEK2 CTLA4 DICER1 DOCK4 FAS FH FLCN HRAS IKZF1 KIT KRAS LRBA MAX MEN1 MET MLH1 MSH2 MSH6 MUTYH NCKAP1L NF1 NF2 NRAS PALB2 PIK3CD PIK3R1 PLCG2 PMS2 POLD1 POLE PTCH1 PTEN RAB27A RAD51C RAD51D RB1 RET SDHA SDHAF2 SDHB SDHC SDHD SMAD3 SMAD4 SMARCA4 SMARCB1 STAT1 STAT3 STK11 SUFU TERT TMEM127 TP53 TSC1 TSC2 VHL WT1 XIAP ZBTB24
